Paper: PMC12261579 (part 2 of 2)
Gene lists read by software from the paper's tables and supplementary files (Rummagene). Names were converted to human gene symbols, whatever the organism studied; row order is not kept.

Column: 13062_2025_658_MOESM1_ESM.xlsx-Table_S3-WGCNA
Genes (1851): SRSF7, D2HGDH, MMP13, DOCK4, SCYL3, HEATR5B, CYCS, NREP, NELL2, DCAF17, JMJD4, KDM4C, EXOC3, RPP25L, DERL1, CDH16, VWA8, RGSL1, KIAA1191, CYP4B1, C15orf61, LRRIQ3, SLC24A3, SSUH2, CDK2AP2, IMPG1, ACTR1A, ATP6V0E1, ZSCAN21, DCAF7, GOLM1, MEA1, PLK3, CD2AP, RDH12, TIMP3, CLDN19, ZBTB48, PABPC1L, SMIM23, TMCC3, SLC35F3, SIGLEC15, PIGX, XCR1, TECRL, RNF2, ZNF786, SSTR2, PPP1R12B, C5orf52, MTO1, ADCK2, SLCO4A1, PYCR2, MAL, KNSTRN, NMRK1, ADAM21, PTRHD1, ABHD17A, TCF20, MRGBP, CARD16, CCDC138, CHRNB3, TGIF1, TIPARP, SNIP1, FARS2, ASIC5, PUF60, DES, MLLT10, TH, TBCEL, SELENOW, PRDM15, CXCL10, KLHL30, PLK1, IL9R, SLC25A32, NR2F2, CBLN1, ASCC3, PRKD3, ZNF300, PIGZ, LSMEM2, KRABD5, PDE4D, KXD1, ANKRD13B, SPDYE4, ABCG1, KLC3, ST7L, NOS3, SRP14, VEGFB, COL10A1, DNAJC16, COL28A1, FGD6, APC2, ETV5, GTPBP4, ROR2, SCAF11, ACAN, SRGAP2, KSR1, PSMA3, DDX56, LRRC3, UBC, UGCG, PIGF, ADAR, RGS14, CSNK1G2, MOB1A, OR1L1, SH3D19, CTSW, SSBP1, MAGEB3, MRPL19, NR1H2, HSPA9, PSMG3, YWHAB, RHOF, DBT, GOLGA5, PRTG, CD74, FOSB, SLC44A5, ZFYVE9, TM2D1, OR1E2, AP1S1, FLRT3, VRTN, CETN3, TLCD3B, BICRAL, NCK2, ARMC2, TTC22, STK38, TIAM1, RAB14, SH3GL2, ARL15, CYLC2, CIMAP1C, CCDC63, PRR14, RNF113B, MAPK7, PACC1, ZNF776, SLC25A42, GGT6, DHCR7, PEX11A, CDKN2A, SLC39A7, OXLD1, YBX1, ANKRD34A, ITGB3BP, TSPAN4, NUP98, HLA-DMA, TSGA10, CPNE2, GCA, MRTFB, CLIC4, TPRN, MACF1, FKTN, LDLR, ZNF782, FAM131B, PPP3CA, COL18A1, PRKAG1, METTL16, TUBA3C, DCLK1, SEPTIN14, SLC2A5, RAP1B, FOS, RGS5, OR1J2, IL12RB2, TPT1, DSP, UBAP2L, GBA2, DOHH, ZFAT, DNAI1, SLC29A1, GASK1B, ESYT2, MYO3A, IQSEC1, ANTXRL, DHRS7B, PTPN3, ANKRD17, GTF2F2, AGFG2, PGR, KTN1, OR6C70, CEP170, ERCC6L, ISCA1, GNPDA1, LIMA1, CENPB, PHF24, TMEM87A, SERINC2, COA6, CYSLTR2, KIF5B, URM1, NSMCE3, LILRB1, HERPUD2, CHRNB2, KIAA0319L, ARHGEF28, TNF, WNT3A, POMP, CLEC4M, BCL11A, CAPN13, PARP12, MARVELD2, CORO2B, SLC22A12, SORBS3, ANKRD34B, CACNA1B, HDAC7, RACGAP1, RNF166, SEC62, CCDC107, PAK1, PRORP, PGLS, CHORDC1, PAFAH1B1, OR6Q1, LAMA2, RHOJ, LRRTM3, KRABD3, CDON, GJB2, SNRNP40, TRIM22, VWA1, DZIP1, ELANE, NECAP2, ARSF, TADA1, ZC3H12C, CCDC185, INSL5, PRR11, CHODL, IARS2, DTX3L, ZNF451, NDN, FCHO1, OR6N2, PSENEN, ADGRE1, CCDC62, SND1, HIVEP3, KPLCE, HTRA3, TMEM163, DIS3L2, CIPC, MRGPRX3, OTOG, OR2AG1, EFCAB5, WFIKKN2, NEU3, MAP10, MBP, GGTA1, FOXD3, VPS4B, TAPBPL, ARL6IP5, CD99, DUSP12, RGS2, WDR37, HAT1, PPP1R12A, MRPL4, NOTCH1, PHF7, MMP8, RIN3, PIWIL1, LRRC36, RANBP6, ANKRA2, ATP5F1C, SMAD2, ACSL3, ZNF726, HNRNPD, RC3H1, AGK, FOXO1, TUBG2, RPS4Y2, ALS2CL, RNF175, MYH10, CDKN2B, ZNF221, C19orf44, PRKCE, CCDC137, TMEM131, USP4, SLC34A2, ANKRD55, ISOC2, BFSP1, AGO2, LCN2, HS2ST1, MCTP1, RCL1, ARID3B, YIPF4, GABRG3, MED20, COPS7B, ICAM5, ERCC4, ZFX, ZNF205, CCDC33, CDPF1, MTF1, XPO6, SLC7A11, SRRT, SPINK14, SRI, ANXA2, AMPD1, AOAH, OR1D2, GIT1, SPMAP2, C5orf46, ZNF679, NT5DC3, SERINC4, UBR2, ZCCHC4, CD93, MYL7, CD160, MUCL3, DYNLT4, CYP2D6, COL19A1, CNGB3, ITGB4, AJM1, CD69, OR10G8, PPP6R3, ULK2, RINT1, JAML, TRIP4, CHST14, ZNF84, CDH5, NPLOC4, DOCK5, CD34, IDO1, LMO1, CCDC90B, NEFM, TLR9, FUT5, BHLHA9, PPP1R15B, KCNJ1, CFH, UCN3, ARMCX6, ATL2, EPHX1, GATA4, CTCF, CCNB1, MFSD12, OVOL2, ITGB1BP2, OR51D1, ZNF584, BAG6, SESN3, RIOK1, SLC16A11, MMP2, TRIM2, SYT17, TBC1D8, SNAP91, HIC2, MAPRE1, ZNF347, SLC2A13, TMEM219, NSA2, CASP8, B4GALT7, GLS2, KBTBD11, AGL, DRC12, UBE2Q2, COA5, ALAD, ITIH2, GSTZ1, HERC5, INSL4, CDC42EP3, CDCA2, PNPT1, PIP4K2B, BARHL2, CCNA1, GCDH, MMP27, MS4A1, THAP11, FCAMR, ANKS4B, REG4, HPSE, CCDC177, CIZ1, FMO2, ZNF773, CALHM3, OR11G2, TBCE, DCUN1D5, TNKS, EPN2, THYN1, TMPRSS11D, SULT6B1, TRAPPC13, SSH2, ARMC6, GALNT9, JOSD1, TTC6, SLC37A4, DHX57, TAF6L, LRP12, ZNF750, SNX3, OR2G2, FAM209A, PRDM12, DHX40, HIF3A, DNAJA4, MYO6, SWSAP1, PEMT, MTFR1L, ADPRHL1, PISD, TIPRL, C1orf162, PARP10, SCFD2, SPEF1, B3GNT2, CCL16, ZNF283, GPD1L, RASL12, SH2B2, HES7, OR2M2, ZDHHC11, CDC6, TMIE, KDM5B, CCDC88B, NPBWR2, TMEM132D, LHB, OTOP2, DAW1, CNOT4, KRT4, CNPY1, CPM, MTNR1B, DEPDC7, FGF18, PFKP, LDOC1, RWDD4, OR5T3, PPM1N, SUCLG1, PADI3, ALDH1A1, RNF126, MT2A, AGRP, PRDM5, DNAJB13, ANGPTL8, GAS1, GPR65, INPP5K, CNGB1, DENND2C, ZNHIT3, OR8A1, CLNS1A, ESRRA, SLC38A6, ZNF337, TMEM212, CCNL2, SPAG4, HRCT1, ZC3HAV1, SLC38A7, GKAP1, DNAI3, GRHL1, TMEM158, FAM204A, IL36A, CDH18, SMIM10L2B, LCP2, ZNF574, TXNIP, OR1L3, SEC61A1, FOXQ1, TPST1, PRMT9, C1orf116, POU2AF1, METTL1, EIF1AD, CALU, NEK8, SGCA, TARDBP, CTSK, LAG3, ELP4, CFL1, RAB28, OCEL1, CEP104, GPSM1, MYCBPAP, SEMG1, ICA1, ICAM1, MT3, APLNR, ZNF613, CEP44, GDF11, CENPM, ABT1, NRN1L, MBNL2, B4GALT2, PPP2R3A, TYW3, MALSU1, THOC2, SLIRP, DGKG, SCAF1, RPH3AL, KCNJ14, CENATAC, ENTPD8, ZNF660, ATAT1, CXCR5, TMEM236, KISS1, SGPP2, TRIM36, BLTP3B, TAF13, ITGA5, MTF2, GLB1L2, TASOR2, SLC25A17, ETNK2, RBM28, MSANTD2, CUL7, USP29, OR10A4, KRTAP19-8, KCP, ACBD3, SNX22, LIX1L, EZHIP, AGPAT5, CCDC13, JARID2, ZNF85, HEXIM2, OR6K6, CCDC83, CDC20, ZNF483, GSTK1, PPM1K, C11orf58, C9orf40, LIAS, ZFHX3, SPATA31G1, TMEM150B, GNB5, ATP6V1B1, HINT1, FIBIN, WSB1, LHX3, GLOD4, E2F1, ACVR2A, MDGA2, ADIPOR1, KLF5, RNASE7, LMLN, LMAN1L, GPRIN2, GPRASP3, UQCC1, ZNF264, CNEP1R1, CCBE1, KHDRBS1, PDPK1, PORCN, SYBU, RAC3, GLRX5, KCNV1, RIPPLY1, FOXK1, THUMPD2, METTL13, VAMP4, SRPRB, SCNN1G, ARL14EP, LARGE2, SLC47A1, GCFC2, HEY1, KAT7, TAGLN3, PLA2G4F, DCHS2, UBE2G2, RFNG, AMIGO1, UBAC1, OPRPN, ZSCAN22, FAT4, PHF10, PPP1R14D, FOXC1, NKX2-4, UBE2T, NTM, TREML4, GPR32, CREB3L3, SPATA18, DLG4, CHAF1A, ELP3, LHX5, CRAT, ETFDH, GRPEL2, MIER2, SSTR5, HPD, MIDN, CATSPER2, TRPM2, GNG3, ZNF524, SOBP, RFX8, TMPRSS13, UPF3A, ZNRF4, CERS2, CPA6, CYB5R4, SPMAP2L, ANXA9, AMN, HLA-F, TMOD1, HYI, C22orf42, THEMIS, DEFB123, TMEM198, HMGCS2, CLEC2A, AKAP12, ST3GAL2, CD7, TOMM40L, PRRX1, TRIM66, ART4, MTR, USP5, ACTA1, ADAM9, CEP83, TRPV5, QRICH2, LCMT1, RSKR, BMP3, PCID2, MYO1C, NYNRIN, SLC25A6, VCAM1, TXN2, ADGRF3, IL40, VTCN1, SETDB1, ECE1, ERC1, ABHD12B, SMYD4, DNASE1, ADD2, CACNG1, MS4A6E, PIP, HCAR2, LRRC74B, CCDC116, NPM3, PIK3CD, HMCN2, PSMD1, EHD3, USP22, POGK, CUX1, TOX4, DCAF12, FANCC, QNG1, QPRT, RNASEH2C, BDP1, VDAC1, FAM151A, LYRM1, ITPRIPL2, MOV10, TIPIN, OSBPL2, FEN1, RMDN1, C16orf82, KIF1A, ELF4, KBTBD7, PRMT1, FCRL1, RETN, PAFAH1B2, TCTN2, BLID, HERC6, CGGBP1, BANF1, CYTH2, GABRA5, SPMIP9, PTBP2, NUP85, POP5, HJV, POLR2M, EIF2S3, PAQR4, HTR2A, AHCYL1, AP1G1, DDX51, ALX3, PPP1R35, RBL2, BCL2A1, MUC17, OR5F1, SPDL1, CLVS2, MMP7, CFD, CEACAM21, GNAI3, XYLT2, OSBPL3, WDR86, HK2, GNLY, HMG20B, CLDN34, FLYWCH1, COX8A, AMDHD2, MUC5B, CDC7, CABCOCO1, TAF15, CLIC1, MTIF2, GNAO1, MRPL50, DDX23, ASTN2, PDCD6IP, AEN, LBP, ITGA11, ZNF282, TNFRSF1B, UNK, SH3BGRL, ZNF830, CRIPTO, PIGR, TRIM10, GP6, FZD7, SNRPG, RPL4, STK32B, ELMO1, GAL3ST3, RANGAP1, NR5A1, DNAJA1, NAT10, LYPD1, JUNB, ALKBH8, ZNF706, RDH13, SP3, UBE2L3, SMARCA2, UBAP2, GPR83, EVC, ODC1, LCE3E, EIF4H, FAM222B, BCL10, SYPL2, POLR1F, ARL1, ZNF662, GAB2, MAPK14, SMAD7, ZIK1, EXOC3L1, SAPCD2, MORC1, AUTS2, OR56B1, CCDC15, MIA2, EVA1C, UQCC5, NUDT16L1, FAM193B, NCMAP, NECTIN1, AQP9, PAK5, LAT, GSX1, C8orf58, UBL4B, ZNF548, NRTN, CACNA1E, FAM163B, TMEM89, C17orf75, ASPN, SIX6, OR4K13, RAB7A, LYAR, UBE2M, PLXNA2, TRIM32, NID1, SETD2, AKT3, MYO5B, ELOVL4, YTHDC1, CTSD, KRTAP19-2, MTERF3, OTUB2, TBX2, MT1A, ARHGAP5, PPP6R1, DUSP22, ZBTB46, MGAM, OR8U3, PRICKLE1, RPAP1, RASGEF1B, ESM1, COG2, SPATA6L, SPMIP7, SUMO3, ZNF575, OR4N2, SLC26A11, XRCC2, CLP1, ZBED11, NOA1, CD207, KCNB2, WFDC8, KMT2E, SPR, ILDR2, OGA, GIPR, ZNF90, TRPM6, OR5A1, TTLL10, VRK2, GSPT2, NXN, PGM2, ERCC8, DDX31, TAPBP, PTX3, POLK, SYT9, C21orf91, CLUH, C8orf74, RNASE8, PPIC, NAP1L2, OR8B12, AGXT2, TNFRSF12A, CYP3A43, TRIM24, GFRA3, SLIT2, RFWD3, GTPBP3, ZNF133, CASP3, TMPRSS6, PRRC2A, NETO2, GRK6, FSCN2, ABHD6, ZBTB3, ZFPL1, ALG12, DXO, IFITM3, LIMK1, DIO1, FCHSD2, TRNAU1AP, MOGAT1, DGKB, DDX60, TANC1, VAPB, TMEM52B, CRTC1, OR5C1, ZCCHC8, H2AX, GJA5, TEKT3, TXLNG, STXBP1, TAF1C, CDC25C, LRRTM2, CETN1, IKZF1, IGSF22, STAT2, SERPINB2, TAF1B, TDRD3, RNF26, ZNF331, SELE, RNPEPL1, PNMA2, ELFN1, STK32C, PFDN6, OR5A2, B4GALT6, HSD11B1, ST3GAL6, AMN1, LCE2A, MUC21, INKA2, CD5L, GPA33, DHRS13, AGO4, TMEM184A, NOBOX, OR1B1, CIAPIN1, EXD3, ACCS, PDSS1, WFIKKN1, SLC12A6, ADAMTS1, PSRC1, METRN, TMEM267, DLGAP2, RAB33B, ARL11, LOX, SPATA6, SOD1, VIPR1, FUT7, PLEKHB2, ODF2L, IL1RAP, OR8D4, ATOSB, KRTAP19-5, BLTP2, POMGNT2, RNF138, ACP3, DCPS, PIMREG, PALMD, BRK1, CD3E, PSMA5, FOXRED1, BMERB1, ZNF641, SEC63, CHCHD4, RPIA, POGLUT2, POMC, SAMD13, SLC12A7, COL17A1, SMG8, CHADL, GPRC5D, DHX16, SMO, NUMA1, ETV6, SCGB2A2, SUSD6, MTA3, FST, TPD52L1, ERGIC2, ATP2A1, PTGFR, MFN2, CDIPT, CHRNA7, DCUN1D2, CFHR3, IRAK2, DAB2IP, SCML1, TEX28, FAXC, HBM, METTL2A, TUFT1, TRAPPC3L, BUD23, SSMEM1, ECPAS, SLC14A1, MMP20, ITGA7, CCDC34, COMMD6, SYT2, SRXN1, HAUS5, SIGIRR, TMEM154, LRRC42, SPHK2, LMX1A, CHD1, PMM2, HELLS, KLF2, NBEA, SPACA4, GFPT2, BSDC1, MYO5A, LENG1, NAT9, MT1B, TSSK2, CDC34, ZNF419, IL10RB, IKBKE, PPP1R1C, OXGR1, TMED9, SALL1, MGME1, PDC, DCTD, RAB20, CSPG5, AAMDC, SPRTN, S100B, DEFB125, HIPK3, SNX29, BCAS2, MROH5, TMEM248, MC3R, PFKFB2, EPM2AIP1, CSRP2, RNF7, KRTCAP2, FGF5, LZTFL1, NOP53, CCL25, ADAMTS18, CDH6, CHST6, GLUL, GNMT, RXRA, DDX18, KCNK12, MTA2, FKBP2, TMPRSS5, KPNA3, OR5T2, MSI1, FKBPL, RCOR2, TRIL, NTN5, C11orf21, YJU2, IFFO1, CHST7, RRBP1, SFXN4, OR52N2, EVI5L, FAH, CORO1C, TPD52L3, TMEM53, OR4C16, LSM4, SLC34A1, FLOT1, SLC38A12, C3orf80, ERGIC1, TMED2, TBC1D9B, NCAPD3, ANO3, AZGP1, MAPK3, NAPB, NPY2R, RAB40B, DEFB116, SESTD1, MEOX2, MYH1, PARS2, RNASE9, PLEKHH2, RANBP3, GPR34, C1orf35, SLC31A2, ERI3, PCARE, CD52, RTL3, VTA1, VN1R1, DUSP7, OR2H1, UBN2, MBTPS2, PABIR2, SPANXN5, FBXO9, ANAPC1, TP53BP1, TMIGD2, ZNF222, HPCA, TAS2R4, MTMR11, YARS2, ZCWPW1, C6orf132, ANKFY1, PPP2R2A, SMYD2, PZP, C10orf88, ZNF8, RWDD2A, TBX3, TYR, SPACA7, SRRM1, EIF3B, HOXD12, OTX1, MAGEA11, ITPRID1, SVOPL, ZNF3, SPHK1, YAP1, ENOX1, C1QTNF9B, CHSY1, NEK11, OR5H2, FHIT, MAOA, FAHD1, ALOXE3, RPL26L1, COL5A1, ZNF618, NPTN, ADAMTS2, C6orf118, TMEM86A, NR5A2, PRUNE2, ADCY7, ALOX12, DGAT2, CHD9, ANPEP, URB1, PIGO, TRAPPC4, MTARC1, CNIH4, COLGALT1, KCNIP1, GPR17, EEFSEC, TRAF3IP3, MRPL14, PDLIM7, ROS1, EPHA3, ADAMTS12, PRSS54, MPZL1, SEMA3G, SPG11, FCER1A, CASP8AP2, PPEF2, RNGTT, IFT88, VARS2, ZSCAN25, ATP5PF, SPATA31F3, SNX5, GBE1, REM2, FAM180A, NOSTRIN, LRRC45, ABRAXAS1, LRRC39, HTR1A, USP27X, DYNLT5, CFAP47, CFAP43, VPS28, TMEM108, FEM1C, CAMSAP3, NAXD, PTPN1, POLR1G, ADPGK, TPP1, EEF1AKMT1, POU3F1, ZFP69B, GIPC3, SKP1, LMBRD2, JDP2, MAP4K2, VSX1, DGAT1, ZNF233, OR6T1, EHBP1, BAX, ADAM22, EXOSC10, RPL27, OXA1L, ARID5A, TLE6, CTCFL, TMEM200B, DNAJB4, BTK, KLRC1, EEA1, KIF7, NUDT1, SYCP3, SPTLC1, SLC25A27, GRIA4, TGOLN2, WNK1, ARHGAP23, DHX29, SYN2, C1orf53, HIPK1, DRD2, TUBB4B, AMER3, ADA, CCL17, TCP10L, COX20, EEF1A1, EOLA2, BEST2, TRPC4AP, SYNPR, POGLUT1, LRRTM1, CNPY4, CDH8, IFI27, RARRES2, MILR1, DAXX, ZDHHC3, IDH3A, DNAH17, SLC6A5, INSM1, DCAF6, DPYSL2, MKI67, ST3GAL5, MRRF, MMRN1, RIOK2, OR51G1, CTBS, TMEM81, DUS2, ZNF354A, TCP11L1, WDR47, CYSRT1, BTN1A1, ACSL4, NAALAD2, TUFM, UCK1, ENO2, FXYD4, PHF1, JSRP1, ZNF280D, LY6G6C, DIAPH3, ZNF223, CALCR, PRDX4, TLR6, SLC22A16, HACD3, CASQ1, NPAS4, IFI27L1, TMEM74, GUCY1B1, ZNF749, ARG2, DKK1, ATG7, CBX3, PGBD5, PCGF2, EEF1G, CCL21, PRKCG, TMEM61, PIAS1, OR52M1, NFYA, TAAR8, INTS14, EIF3D, GLRX, ATXN2L, SIT1, ZMAT1, CFHR1, RNASE2, CCDC8, ANKRD45, LHX8, MMP1, LDAF1, CDKN1A, ZNF362, PLP2, FAM120A, XDH, INHBB, SEMA3F, ACSM3, PLCZ1, RNASEH2A, ZNF17, CASP10, EIF2B4, HS3ST2, C6orf163, SLX4IP, SLC12A4, ADISSP, OR5M10, DOC2B, DSCAML1, RIMOC1, EMILIN2, TMEM8B, CDCA7L, RAPGEF6, TBX18, FAM180B, TSGA10IP, DUSP28, RDH8, ZSWIM4, TIPE3, ZBTB35, TLR2, NIPAL1, KCNK6, PATL1, KAT8, LIMD1, WNT7A, ASB10, RSPH1, LMBR1, GON4L, STOML1, FBXO39, ELL3, MPHOSPH8, TLN1, NAA11, DDX53, HGSNAT, RPL28, NUCKS1, KCNG3, SSTR3, BYSL, TXNRD1, IL2RG, TAAR1, SLC8B1, RIPOR1, ACSBG2, KRTAP10-8, KCNE4, CITED1, STYXL1, C11orf68, VEGFA, CHMP6, PACS2, BAP1, LMAN2L, PKNOX1, DCST1, CST7, MRPL53, VAV1, GFI1B, STRADB, SCN10A, URAD, MUC2, ESF1, TMEM132E, OR2B11, SOCS5, SP100, RTL4, XKR8, BCL2L1, IGSF9B, CORO2A, FAM184B, RASGEF1C, VWC2L, GOT2, SEMA5A, FAN1, PPP1R12C, SETD6, RHOT2, CLEC17A, UBL5, ENAH, GPR22, SLC5A10, SAXO4, TSR1, QPCTL, SPRR2F, COQ6, ELSPBP1, MBOAT7, GCKR, DOK5, RNF24, KRTAP13-3, SMIM8, UNC79, CLPX, GINS3, CDC73, TRIM29, SETD4, CD36, PTHLH, CARD6, SLC25A52, FAM120AOS, CNN1, GPR151, C3orf49, NCR3LG1, DAP3, PLPP1, ZBTB49, ZNF251, FADS1, MYOM1, MGAT4C, TACC1, BMF, RRP7A, RPL35A, DUS1L, PRSS3, RPS27L, ATP1B2, COL6A6, CREB3L4, TNS2, MBD2, NANOGNB, RO60, LRATD1, TRIM5, SHH, CD47, OR4C3, ALDH16A1, PARD6B, PNPLA7, OR10V1, TIMM17A, P2RY2, CD79A, RP2, MEPE, PKD1L2, SEZ6L2, SLC25A33, AAK1, NDUFA9, UGGT1, BEND3, REXO5, MLLT11, PIGU, PMM1, STAC, PRADC1, ZDHHC15, CRIP1, ANKK1, SARDH, LAMB3, SYNC, UFSP2, TMSB4Y, ENTR1, AFG2A, TAGLN, PRRT3, C4BPB, FOXA3, NFYB, CACNA1F, IP6K3, UBE2I, TTF1, UBQLN3, PTPN14, RNASEH2B, LSP1, TAOK1, CCND2, PNPLA5, PATE2, ISLR2, DCTN1, OR3A2, HNRNPLL, COL6A5, BCL2L14, ARHGAP11B, ZIC5, OR6N1, SVEP1, CLIP2, TMED8, MAD2L1, ZNF77, ERVMER34-1, ABHD1, SORBS2, ST3GAL1, TENT4A, SULT4A1, TAF7, STAP2, COG1, ZNF560, HPDL, ACKR2, CEP85L, PITPNA, BEST3, SUV39H2, GABRR2, CNTFR, CCDC120, SEMG2, BAHD1, TSN, CTH, PDE4A, CCSER1, PTPMT1, CRTC3, EPB41L4A, CNBD2, AVEN, WDR31, B3GNT9, C1QC, UQCRH, ADGRG3, MYH3, ZNF34, PDS5B, TSHB, INSL6, C20orf173, CCDC85B, TMEM59L, MR1, KRTAP13-1, RIN2, ST8SIA1, TNNC2, IGFL1, OR52E8, CARD11, ACTG2, LRRC55, HELT, PHLPP2, OR6C4, CNOT1, ARHGEF11, MKKS, AP3M2, PRPF3, FBP1, MYCL, ZFAND1, FGB, PPP4C, PRICKLE2, KLHL10, MGAM2, PTPN6, P2RY1, SRPK2, DHDH, KCNK3, SPRR2E, PPTC7, ERG, ZWILCH, CLASRP, NEURL2, CLCC1, GABRR1, EMSY, PLAAT1, B3GALT1
